Paper: PMC2858617
Gene lists read by software from the paper's tables and supplementary files (Rummagene). Names were converted to human gene symbols, whatever the organism studied; row order is not kept.

Column: fnins-03-057.nxml--Fragment_ID
Caption: differentially methylated fragments possibly relevant to brain cancer was selected for bisulfite sequencing (Table **2**)  Bisulfite sequencing validation of selected fragmentsSYCE134SLITRK52LHX157ADARB26EMX2PDGFRAC3orf23CIDEAGMFB1
Genes (28): GJA10, ANKRD11, TWIST1, GDF10, GOLGA3, MPPED1, ADGRB1, TMEM132A, NUDT1, HOXB9, TFAP2D, EBF1, UBALD1, MOCS2, LHX2, MRPL12, METTL13, GZF1, PIAS4, SSTR1, MGMT, PSMA3, FOXP4, HCFC1, PAX5, EIPR1, IRF6, PAX6

Column: fnins-03-057.nxml--Gene_symbol
Genes (9): CIDEA, GMFB, SYCE1, LHX1, SLITRK5, EMX2, TCAIM, ADARB2, PDGFRA
